Paper: PMC9256611
Gene lists read by software from the paper's tables and supplementary files (Rummagene). Names were converted to human gene symbols, whatever the organism studied; row order is not kept.

Column: 42003_2022_3506_MOESM3_ESM.xlsx-Sheet1-gene
Caption: All data used in this work can be acquired from the Gene Expression Omnibus (GSE3**1**)  Supplementary Data 1
Genes (84): NR0B2, S100A2, LAMC2, GJB1, AREG, GJB2, CDA, CRABP2, SLC7A2, FGFBP1, KRT17, TNNT1, KLK12, GPR87, COXFA4L3, DACT2, SAA1, MET, CACNA2D2, PSCA, FOSL1, CD109, LYPD3, RASD1, EREG, KRT16, AKR7A3, ODC1, KLK11, KIT, CDH3, KCNN4, TFF3, ANXA1, TMEM59L, ORM1, KRT6A, CRLF1, MMP13, AMBP, IVL, LY6D, FGA, FGG, PGC, PLAU, SFTPB, TACSTD2, STEAP1, TGFBI, ADGRF1, AQP5, C16orf89, MSMB, COL17A1, CST6, ITGA2, BARX1, TESC, ITGB4, SRPX2, FGL1, ASCL1, TNFRSF12A, FGB, TNC, TNS4, MMP7, GFRA3, CPS1, TMPRSS11E, CIT, BPIFA1, ADGRF4, SLC2A1, DCBLD2, MMP11, SPRR1B, ELAPOR1, SCGB1A1, GJB3, S100A9, KRT19, CALCA
